Paper: PMC13525865
Source: Rummagene, which extracts columns of genes from supplementary tables. Genes are given as human symbols even where the study used another organism, and not in the table's order.

Column: JEV2-15-e70363-s002.xlsx-Proteins-Gene
Genes (886): A1BG, A2M, A2ML1, ABCB6, ACAA1, ACAA2, ACADVL, ACAP1, ACAP2, ACAT1, ACLY, ACO2, ACOT9, ACOX1, ACP1, ACSL1, ACTB, ACTBL2, ACTC1, ACTN1, ACTN4, ACTR1A, ACTR2, ACTR3, ADAM10, ADAM8, ADD3, ADGRE3, ADGRE5, ADSS2, AFM, AFP, AGL, AGTRAP, AHCY, AHSG, AK2, AKAP13, ALDH2, ALDH3B1, ALDH4A1, ALDH9A1, ALDOA, ALDOC, ALMS1, ALOX5, ALOX5AP, AMBP, AMPD3, AMY2A, ANK1, ANO6, ANPEP, ANTXR2, ANXA1, ANXA11, ANXA2, ANXA3, ANXA4, ANXA5, ANXA6, ANXA7, AP2A1, AP2M1, APBA1, APBB1IP, APEH, APMAP, APOA1, APOB, APOBR, APOD, APOE, APOH, APOM, APPL1, ARF3, ARF4, ARF5, ARG1, ARHGAP25, ARHGAP4, ARHGAP45, ARHGAP9, ARHGDIA, ARHGDIB, ARHGEF1, ARHGEF6, ARL6IP5, ARL8A, ARL8B, ARPC1B, ARPC2, ARPC3, ARPC4-TTLL3, ARPC5, ART4, ASAH1, ASAP1, ATAD3B, ATIC, ATL3, ATP11A, ATP11B, ATP1A1, ATP2A3, ATP2B2, ATP2B4, ATP5F1A, ATP5F1B, ATP5F1C, ATP5F1D, ATP5PB, ATP5PD, ATP6V0D1, ATP6V1A, ATP6V1B2, ATP6V1C1, ATP6V1E1, ATP6V1G1, ATP8A1, AZGP1, AZU1, BABAM1, BCAP31, BIN2, BLMH, BPI, BRCA2, BRD9, BSG, BST1, BTBD18, C19orf38, C3, C4A, C5, C5AR1, C9, CA4, CALML5, CALR, CAMP, CANX, CAP1, CAPG, CAPN1, CAPN7, CAPNS1, CAPZA1, CAPZA2, CAPZB, CASP14, CAT, CCDC47, CCT2, CCT3, CCT4, CCT6A, CCT8, CD101, CD109, CD177, CD200R1, CD37, CD44, CD47, CD53, CD55, CD58, CD59, CD63, CD93, CDA, CDC42, CDC50A, CDIPT, CDSN, CEACAM1, CEACAM6, CEACAM8, CEMIP2, CFAP100, CFI, CFL1, CHCHD3, CHI3L1, CHIT1, CHMP1B, CHMP2A, CHMP4B, CIB1, CKAP4, CLC, CLEC3B, CLIC1, CLTC, CNN2, CNP, COL1A1, COL1A2, COL5A1, COL6A1, COMP, COPB2, COPG2, CORO1A, CORO1C, COTL1, CPA4, CPB2, CPNE1, CPNE2, CPNE3, CPT1A, CR1, CRISPLD2, CROCC, CS, CSTA, CSTF2T, CTDSP1, CTNNB1, CTSD, CTSG, CTSS, CXCR1, CXCR2, CYB5R3, CYBA, CYBB, CYBC1, CYBRD1, CYC1, CYCS, CYFIP2, CYP4F3, CYRIB, DARS1, DARS2, DBNL, DCD, DCTN1, DCTN2, DECR1, DEFA1, DEFA3, DES, DHCR7, DHRS7, DHX32, DIAPH1, DLAT, DLD, DNAH8, DNAJC13, DNAJC5, DNM2, DOCK11, DOCK2, DOCK8, DOK3, DPYSL5, DSC1, DSC2, DSC3, DSG1, DSP, DST, DYNC1H1, DYSF, DZIP1, ECM1, EEF1A1, EEF1D, EEF1G, EEF2, EFHD2, EHD1, EHD4, EIF4A1, EIF4A2, ELANE, ELMO1, EMB, ENO1, ENO2, ENO3, EPB41, EPB42, EPHA1, EPHX1, EPPK1, EPRS1, EPX, ERBIN, ERLIN1, ERO1A, ERP29, ERP44, ESYT1, ETFA, ETFDH, ETHE1, EVI2B, EZR, F10, F11R, F12, F2, F5, FABP3, FABP5, FAM149B1, FAM53C, FBLN1, FCAR, FCER1G, FCGR2A, FCGR3A, FCGR3B, FCN1, FERMT3, FFAR2, FGG, FGL2, FGR, FKBP1A, FLG, FLG2, FLNA, FLOT1, FLOT2, FMNL1, FMOD, FN1, FPR1, FPR2, FUZ, G6PD, GABARAP, GALNT10, GANAB, GAPDH, GATD3, GBA1, GBE1, GC, GCA, GDI2, GDPD3, GFAP, GFPT1, GGCT, GGH, GIT2, GLIPR2, GLS, GLUD1, GMFG, GNA13, GNAI2, GNAI3, GNAQ, GNAS, GNB1, GNB2, GNB4, GNG2, GNG5, GOLGA3, GOLGA7, GOT2, GPD2, GPI, GRB2, GRK6, GSDMA, GSN, GSR, GSS, GSTK1, GSTO1, GSTP1, GUSB, GYG1, GYS1, H1-5, H2AC21, H2BC11, H2BC12L, H3-7, H3C1, H4C1, H6PD, HADHA, HADHB, HAL, HARS1, HCK, HCLS1, HDGF, HEBP1, HERC2, HERC6, HEXB, HK1, HK3, HLA-A, HLA-B, HLA-C, HLA-E, HNRNPA2B1, HPRT1, HRNR, HSD17B10, HSD17B11, HSD17B12, HSD17B4, HSDL2, HSP90AA1, HSP90AB1, HSP90B1, HSPA1B, HSPA5, HSPA8, HSPA9, HSPB1, HSPD1, HSPE1, HVCN1, IARS2, ICAM3, IDH1, IDH2, IFITM3, IGF2R, IGFBP2, IGLL5, IL16, ILK, IMMT, IMPA2, INPP5D, INTU, IQGAP1, IQGAP2, IST1, ITGAD, ITGAL, ITGAM, ITGAX, ITGB2, ITIH1, ITIH2, ITIH3, ITIH4, JAK1, JUP, KNG1, KPLCE, KPNB1, KPRP, KRAS, LAMP1, LAMP2, LASP1, LBR, LCN2, LCP1, LDHA, LDHB, LGALS3, LGALS7, LGALS9, LILRA6, LILRB2, LILRB3, LIMS1, LITAF, LMAN1, LMAN2, LMNA, LORICRIN, LPCAT2, LPL, LRP1, LRPPRC, LRRC25, LRTM3, LSP1, LTA4H, LTB4R, LTF, LUM, LYN, LYPLA1, LYZ, M6PR, MAGT1, MAN2B1, MAP2K1, MAP2K2, MAP2K5, MAPK1, MBOAT7, MCEMP1, MDH1, MDH2, ME2, MGAM, MGLL, MICAL1, MME, MMP25, MMP8, MMP9, MOGS, MPO, MRPS15, MSN, MSRA, MT-CO2, MTHFD1, MVP, MYADM, MYH11, MYH16, MYH7B, MYH9, MYL12A, MYL6, MYO1F, MYO1G, NAGK, NAMPT, NAPA, NAPRT, NBEAL2, NCCRP1, NCF1, NCF2, NCF4, NCKAP1L, NCKAP5, NCSTN, NDUFA9, NEB, NFAM1, NHERF1, NIBAN1, NIPSNAP3A, NLRC4, NLRX1, NME1, NNT, NONO, NOP2, NPEPPS, NPM1, NQO2, NSF, NUDT5, OGN, OLFM4, OR5A2, OSBPL1A, OSTF1, P4HB, PACSIN2, PADI2, PAM16, PARK7, PCBP1, PCMT1, PDCD6, PDCD6IP, PDIA3, PDIA4, PDIA6, PDLIM7, PEBP1, PECAM1, PFKL, PFN1, PGAM1, PGD, PGK1, PGLYRP1, PGM1, PHB1, PHB2, PIK3CG, PIP4P2, PKLR, PKM, PKP1, PLBD1, PLD1, PLEC, PLEK, PLEKHO2, PLG, PLIN3, PLSCR1, PLXNC1, PNP, PNPLA7, POF1B, POSTN, PPARD, PPIA, PPIB, PPIE, PPP1CA, PPP2R1A, PPP3CA, PRDX1, PRDX2, PRDX5, PRDX6, PRG2, PRG3, PRKAG1, PRKAR1A, PRKCB, PRKCD, PRKCSH, PROS1, PRPF6, PRRC2A, PRSS1, PRSS2, PRSS3, PRTN3, PRX, PSMA1, PSMA3, PSMA5, PSMA7, PSMB1, PSMB2, PSMB3, PSMB6, PSMD2, PSME1, PSTPIP1, PTPN6, PTPRC, PTPRJ, PTTG1IP, PTX3, PYCARD, PYGL, PZP, QPCT, RAB10, RAB11B, RAB11FIP1, RAB14, RAB18, RAB1A, RAB1B, RAB24, RAB27A, RAB2A, RAB2B, RAB31, RAB32, RAB33B, RAB35, RAB37, RAB3D, RAB43, RAB5B, RAB5C, RAB6A, RAB7A, RAB8A, RAB8B, RABGGTA, RAC1, RAC2, RALA, RALB, RALGAPA2, RAN, RAP1A, RAP1B, RAP2B, RAP2C, RASA2, RASGRP2, RBP4, RETN, RGS19, RHOA, RHOF, RHOG, RHOT1, RIPOR2, RIT1, RNASE2, RNASE3, RNASE7, RNH1, RNPEP, ROBO2, ROCK1, RP2, RPN1, RPN2, RPS2, RPS27A, RPS4X, RTN3, RTN4, S100A11, S100A12, S100A4, S100A6, S100A7, S100A8, S100A9, SACM1L, SBSN, SCAMP2, SCP2, SDCBP, SELPLG, SERPINA1, SERPINA4, SERPINB1, SERPINB10, SERPINB12, SERPINB3, SERPINB6, SERPINB8, SERPINC1, SERPINF1, SFXN1, SGPL1, SH3BGRL3, SH3BP1, SHROOM3, SIGLEC5, SIPA1, SIRPA, SIRPB1, SKAP2, SLC15A4, SLC16A3, SLC25A20, SLC25A24, SLC25A5, SLC25A6, SLC2A1, SLC2A3, SLC44A2, SLC4A1, SLC75A1, SLK, SNAP23, SOD2, SPEN, SPN, SPTA1, SPTAN1, SPTB, SPTBN1, SPTBN2, SQOR, SRI, SSBP1, SSR1, STAG2, STAT5A, STK4, STOM, STX11, STX3, STX4, STXBP2, STXBP3, SUN2, SYK, SYNE1, SYNGR2, SYTL4, TADA2B, TAGLN2, TALDO1, TAPBP, TBC1D25, TCIRG1, TCP1, TF, TFAP2D, TGFBI, TGM1, THBS1, THBS4, THEMIS2, TIMP2, TIPE2, TKT, TKTL2, TLN1, TLN2, TLR2, TMC6, TMED10, TMEM63A, TMOD2, TMX1, TOLLIP, TOR1AIP1, TP53I11, TPD52L2, TPI1, TPM1, TPM2, TPM3, TPP1, TRUB2, TSG101, TSPAN14, TSPO, TSPYL2, TTN, TTR, TUBA1B, TUBA4A, TUBB, TUBB4B, TUFM, TWF2, TXN, TXNIP, TYMP, TYROBP, UBA1, UBAC2, UBE2L3, UBE2NL, UGP2, UNC13D, UPP1, UQCRC1, UQCRC2, UQCRFS1, UQCRQ, URI1, USP17L15, VAMP3, VAMP8, VASP, VAT1, VAV1, VCL, VCP, VDAC1, VDAC2, VDAC3, VIM, VNN1, VNN2, VPS29, VPS35, VPS4B, VPS52, VTN, WARS1, WASF2, WDR1, XPO1, YWHAB, YWHAE, YWHAG, YWHAH, YWHAQ, YWHAZ, ZDHHC18, ZNF350, ZSWIM4, ZZZ3

Column: JEV2-15-e70363-s002.xlsx-Proteins-EnsemblID
Genes (822): A1BG, A2M, A2ML1, ABCB6, ACAA1, ACAA2, ACADVL, ACAP2, ACAT1, ACLY, ACO2, ACOT9, ACOX1, ACP1, ACSL1, ACTB, ACTBL2, ACTC1, ACTN1, ACTR1A, ACTR2, ACTR3, ADAM10, ADAM8, ADD3, ADGRE3, ADGRE5, ADSS2, AFM, AFP, AGL, AGTRAP, AHCY, AHSG, AK2, AKAP13, ALDH2, ALDH3B1, ALDH4A1, ALDH9A1, ALDOA, ALDOC, ALMS1, ALOX5AP, AMBP, AMPD3, AMY2A, ANK1, ANO6, ANPEP, ANTXR2, ANXA1, ANXA11, ANXA2, ANXA3, ANXA4, ANXA5, ANXA6, ANXA7, AP2A1, AP2M1, APBA1, APBB1IP, APEH, APMAP, APOA1, APOBR, APOD, APOE, APOH, APPL1, ARF3, ARF4, ARF5, ARG1, ARHGAP25, ARHGAP4, ARHGAP45, ARHGAP9, ARHGDIA, ARHGDIB, ARHGEF1, ARHGEF6, ARL6IP5, ARL8A, ARL8B, ARPC1B, ARPC2, ARPC3, ARPC4-TTLL3, ARPC5, ART4, ASAH1, ASAP1, ATAD3B, ATIC, ATL3, ATP11A, ATP11B, ATP1A1, ATP2A3, ATP2B2, ATP2B4, ATP5F1A, ATP5F1B, ATP5F1C, ATP5F1D, ATP5PB, ATP5PD, ATP6V0D1, ATP6V1A, ATP6V1B2, ATP6V1C1, ATP6V1E1, ATP6V1G1, ATP8A1, AZGP1, BABAM1, BCAP31, BIN2, BLMH, BPI, BRCA2, BRD9, BSG, BST1, BTBD18, C19orf38, C3, C5, C5AR1, C9, CA4, CALML5, CALR, CAMP, CANX, CAP1, CAPG, CAPN1, CAPN7, CAPNS1, CAPZA1, CAPZA2, CAPZB, CASP14, CAT, CCDC47, CCT2, CCT3, CCT4, CCT6A, CD101, CD109, CD177, CD200R1, CD37, CD44, CD47, CD53, CD55, CD58, CD59, CD63, CD93, CDA, CDC42, CDC50A, CDIPT, CEACAM1, CEACAM6, CEACAM8, CEMIP2, CFAP100, CFI, CFL1, CHCHD3, CHI3L1, CHIT1, CHMP1B, CHMP2A, CHMP4B, CIB1, CKAP4, CLC, CLEC3B, CLTC, CNN2, CNP, COL1A1, COL1A2, COL5A1, COL6A1, COMP, COPB2, COPG2, CORO1A, CORO1C, COTL1, CPA4, CPB2, CPNE1, CPNE2, CPNE3, CPT1A, CR1, CRISPLD2, CROCC, CS, CSTA, CSTF2T, CTDSP1, CTNNB1, CTSD, CTSG, CTSS, CXCR1, CXCR2, CYB5R3, CYBA, CYBB, CYBC1, CYBRD1, CYC1, CYCS, CYFIP2, CYP4F3, CYRIB, DARS1, DARS2, DBNL, DCD, DCTN1, DCTN2, DECR1, DEFA3, DES, DHCR7, DHRS7, DHX32, DIAPH1, DLAT, DLD, DNAH8, DNAJC13, DNAJC5, DNM2, DOCK11, DOCK2, DOCK8, DOK3, DPYSL5, DSC1, DSC2, DSC3, DSG1, DSP, DST, DYNC1H1, DYSF, DZIP1, ECM1, EEF1A1, EEF1D, EEF1G, EEF2, EFHD2, EHD1, EHD4, EIF4A1, EIF4A2, ELMO1, EMB, ENO1, ENO2, ENO3, EPB41, EPB42, EPHX1, EPPK1, EPRS1, EPX, ERBIN, ERLIN1, ERO1A, ERP29, ERP44, ESYT1, ETFA, ETFDH, ETHE1, EZR, F10, F11R, F12, F2, F5, FABP3, FABP5, FAM149B1, FAM53C, FBLN1, FCER1G, FCGR2A, FCGR3A, FCGR3B, FCN1, FERMT3, FFAR2, FGG, FGL2, FGR, FKBP1A, FLG, FLG2, FLNA, FLOT2, FMNL1, FMOD, FN1, FPR1, FPR2, FUZ, G6PD, GABARAP, GALNT10, GANAB, GAPDH, GATD3, GBE1, GC, GCA, GDI2, GDPD3, GFAP, GFPT1, GGCT, GGH, GIT2, GLIPR2, GLS, GLUD1, GNA13, GNAI2, GNAI3, GNAQ, GNAS, GNB1, GNB2, GNB4, GNG2, GNG5, GOLGA3, GOLGA7, GOT2, GPD2, GPI, GRB2, GRK6, GSDMA, GSN, GSR, GSS, GSTK1, GSTO1, GSTP1, GUSB, GYG1, GYS1, H1-5, H2AC21, H2BC11, H2BC12L, H3-7, H6PD, HADHA, HADHB, HAL, HARS1, HCK, HCLS1, HDGF, HEBP1, HERC2, HERC6, HEXB, HK1, HK3, HLA-A, HNRNPA2B1, HPRT1, HRNR, HSD17B10, HSD17B11, HSD17B12, HSD17B4, HSDL2, HSP90AA1, HSP90AB1, HSP90B1, HSPA5, HSPA8, HSPA9, HSPB1, HSPD1, HSPE1, HVCN1, IARS2, ICAM3, IDH1, IDH2, IFITM3, IGF2R, IGFBP2, IGLL5, IL16, ILK, IMMT, IMPA2, INTU, IQGAP1, IQGAP2, IST1, ITGAD, ITGAL, ITGAM, ITGAX, ITGB2, ITIH1, ITIH2, ITIH3, ITIH4, JAK1, JUP, KNG1, KPLCE, KPNB1, KPRP, KRAS, LAMP1, LAMP2, LASP1, LBR, LCN2, LCP1, LDHB, LGALS3, LGALS9, LIMS1, LITAF, LMAN1, LMAN2, LMNA, LORICRIN, LPCAT2, LPL, LRP1, LRPPRC, LRRC25, LRTM3, LTA4H, LTF, LUM, LYN, LYPLA1, LYZ, M6PR, MAGT1, MAN2B1, MAP2K1, MAP2K2, MAP2K5, MAPK1, MCEMP1, MDH1, MDH2, ME2, MGAM, MGLL, MICAL1, MME, MMP25, MMP8, MMP9, MOGS, MPO, MRPS15, MSN, MTHFD1, MVP, MYADM, MYH7B, MYH9, MYL12A, MYL6, MYO1F, MYO1G, NAGK, NAMPT, NAPA, NBEAL2, NCCRP1, NCF1, NCF2, NCF4, NCKAP1L, NCKAP5, NCSTN, NDUFA9, NEB, NFAM1, NHERF1, NIBAN1, NIPSNAP3A, NLRC4, NLRX1, NME1, NNT, NONO, NOP2, NPEPPS, NPM1, NQO2, NSF, NUDT5, OLFM4, OR5A2, OSBPL1A, OSTF1, P4HB, PACSIN2, PARK7, PCBP1, PCMT1, PDCD6, PDCD6IP, PDIA3, PDIA4, PDIA6, PDLIM7, PEBP1, PECAM1, PFKL, PFN1, PGAM1, PGD, PGK1, PGLYRP1, PGM1, PHB1, PHB2, PIK3CG, PIP4P2, PKM, PKP1, PLBD1, PLD1, PLEC, PLEK, PLEKHO2, PLG, PLIN3, PLSCR1, PLXNC1, PNPLA7, POF1B, POSTN, PPARD, PPIA, PPIB, PPIE, PPP1CA, PPP2R1A, PPP3CA, PRDX1, PRDX2, PRDX5, PRDX6, PRG2, PRG3, PRKAG1, PRKAR1A, PRKCB, PRKCD, PRKCSH, PROS1, PRPF6, PRSS2, PRSS3, PRX, PSMA1, PSMA3, PSMA5, PSMA7, PSMB1, PSMB2, PSMB6, PSMD2, PSTPIP1, PTPN6, PTPRJ, PTTG1IP, PTX3, PYCARD, PYGL, PZP, QPCT, RAB10, RAB11B, RAB11FIP1, RAB14, RAB18, RAB1A, RAB1B, RAB24, RAB27A, RAB2A, RAB2B, RAB31, RAB32, RAB33B, RAB35, RAB37, RAB3D, RAB43, RAB5B, RAB5C, RAB6A, RAB7A, RAB8A, RAB8B, RAC1, RAC2, RALA, RALB, RALGAPA2, RAN, RAP1A, RAP1B, RAP2B, RAP2C, RASA2, RASGRP2, RBP4, RETN, RGS19, RHOA, RHOF, RHOG, RHOT1, RIPOR2, RIT1, RNASE2, RNASE3, RNASE7, RNPEP, ROBO2, ROCK1, RP2, RPN1, RPS27A, RPS4X, RTN3, RTN4, S100A11, S100A12, S100A4, S100A6, S100A7, S100A8, S100A9, SACM1L, SBSN, SCAMP2, SCP2, SDCBP, SELPLG, SERPINA1, SERPINA4, SERPINB1, SERPINB10, SERPINB12, SERPINB3, SERPINB6, SERPINB8, SERPINC1, SERPINF1, SFXN1, SGPL1, SH3BGRL3, SH3BP1, SHROOM3, SIGLEC5, SIPA1, SIRPA, SIRPB1, SKAP2, SLC15A4, SLC16A3, SLC25A20, SLC25A5, SLC2A1, SLC2A3, SLC44A2, SLC4A1, SLC75A1, SLK, SNAP23, SOD2, SPEN, SPN, SPTA1, SPTAN1, SPTB, SPTBN1, SPTBN2, SQOR, SRI, SSR1, STAG2, STAT5A, STK4, STOM, STX11, STX3, STX4, STXBP2, STXBP3, SUN2, SYK, SYNE1, SYNGR2, SYTL4, TADA2B, TAGLN2, TALDO1, TBC1D25, TCIRG1, TCP1, TF, TFAP2D, TGFBI, THBS1, THBS4, THEMIS2, TIMP2, TIPE2, TKT, TKTL2, TLN1, TLN2, TLR2, TMC6, TMED10, TMEM63A, TMOD2, TMX1, TOR1AIP1, TP53I11, TPD52L2, TPI1, TPM1, TPM2, TPM3, TPP1, TRUB2, TSG101, TSPAN14, TSPO, TSPYL2, TTN, TTR, TUBA1B, TUBA4A, TUBB4B, TUFM, TWF2, TXN, TXNIP, TYMP, TYROBP, UBA1, UBAC2, UBE2L3, UGP2, UNC13D, UQCRC1, UQCRC2, UQCRFS1, UQCRQ, URI1, USP17L15, VAMP3, VAMP8, VASP, VAT1, VAV1, VCL, VCP, VDAC1, VDAC2, VDAC3, VIM, VNN1, VNN2, VPS29, VPS35, VPS4B, VTN, WARS1, WASF2, WDR1, XPO1, YWHAB, YWHAG, YWHAH, YWHAQ, YWHAZ, ZDHHC18, ZNF350, ZSWIM4, ZZZ3

Column: JEV2-15-e70363-s002.xlsx-CaEVs_vs_sEVs-Gene
Genes (69): AK2, ALOX5AP, ASAH1, ATP5F1A, ATP5F1B, ATP6V1B2, AZU1, BCAP31, BPI, CANX, CD55, CD63, CHI3L1, CKAP4, CS, CTSS, CYBC1, CYP4F3, EFHD2, ELANE, GATD3, GLUD1, GNB1, GNB4, GNG2, GNG5, GUSB, HADHB, HEBP1, HSPD1, LCN2, LGALS7, LILRB2, LMAN2, LTF, LYZ, MDH2, ME2, MME, MMP8, MMP9, MPO, MT-CO2, NCSTN, P4HB, PDIA3, PDIA6, PGLYRP1, PHB2, PLBD1, PPIB, PRDX1, PRRC2A, PRTN3, RAB11B, RABGGTA, RNASE2, RPN1, RPN2, RTN4, S100A8, SH3BGRL3, SLC15A4, SLC44A2, TOLLIP, TPP1, TUFM, VAMP8, VNN1

Column: JEV2-15-e70363-s002.xlsx-CaEVs_vs_sEVs-EnsemblID
Genes (59): AK2, ALOX5AP, ASAH1, ATP5F1A, ATP5F1B, ATP6V1B2, BCAP31, BPI, CANX, CD55, CD63, CHI3L1, CKAP4, CS, CTSS, CYBC1, CYP4F3, EFHD2, GATD3, GLUD1, GNB1, GNB4, GNG2, GNG5, GUSB, HADHB, HEBP1, HSPD1, LCN2, LMAN2, LTF, LYZ, MDH2, ME2, MME, MMP8, MMP9, MPO, NCSTN, P4HB, PDIA3, PDIA6, PGLYRP1, PHB2, PLBD1, PPIB, PRDX1, RAB11B, RNASE2, RPN1, RTN4, S100A8, SH3BGRL3, SLC15A4, SLC44A2, TPP1, TUFM, VAMP8, VNN1

Column: JEV2-15-e70363-s002.xlsx-Peptides-Gene_Symbol
Genes (994): A1BG, A2M, A2ML1, ABCB6, ABI1, ACAA1, ACAA2, ACAD9, ACADVL, ACAP1, ACAP2, ACAT1, ACLY, ACO2, ACOT9, ACOX1, ACP1, ACSL1, ACTA1, ACTB, ACTBL2, ACTC1, ACTN1, ACTN2, ACTN3, ACTN4, ACTR1A, ACTR2, ACTR3, ADAM10, ADAM8, ADD3, ADGRE3, ADGRE5, ADRB3, ADSS2, AFM, AFP, AGL, AGTRAP, AHCY, AHSG, AK2, AKAP13, ALB, ALDH2, ALDH3A2, ALDH3B1, ALDH4A1, ALDH9A1, ALDOA, ALDOC, ALMS1, ALOX5, ALOX5AP, AMBP, AMPD3, AMY2A, ANK1, ANO6, ANPEP, ANTXR2, ANXA1, ANXA10, ANXA11, ANXA2, ANXA3, ANXA4, ANXA5, ANXA6, ANXA7, AP2A1, AP2M1, APBA1, APBB1IP, APEH, APMAP, APOA1, APOB, APOBR, APOD, APOE, APOH, APOM, APPL1, ARF3, ARF4, ARF5, ARG1, ARHGAP25, ARHGAP4, ARHGAP45, ARHGAP9, ARHGDIA, ARHGDIB, ARHGEF1, ARHGEF6, ARL6IP5, ARL8A, ARL8B, ARPC1B, ARPC2, ARPC3, ARPC4-TTLL3, ARPC5, ART4, ASAH1, ASAP1, ATAD3B, ATIC, ATL3, ATP11A, ATP11B, ATP1A1, ATP2A3, ATP2B1, ATP2B2, ATP2B4, ATP5F1A, ATP5F1B, ATP5F1C, ATP5F1D, ATP5PB, ATP5PD, ATP6V0D1, ATP6V1A, ATP6V1B2, ATP6V1C1, ATP6V1E1, ATP6V1G1, ATP8A1, AZGP1, AZU1, B2M, BABAM1, BCAP31, BHMT2, BID, BIN2, BLMH, BPI, BRCA2, BRD9, BROX, BSG, BST1, BTBD18, C19orf38, C3, C4A, C5, C5AR1, C9, CA4, CALML5, CALR, CAMP, CANX, CAP1, CAPG, CAPN1, CAPN7, CAPNS1, CAPZA1, CAPZA2, CAPZB, CASP14, CAT, CCDC47, CCT2, CCT3, CCT4, CCT6A, CCT8, CD101, CD109, CD177, CD200R1, CD37, CD44, CD47, CD53, CD55, CD58, CD59, CD63, CD93, CDA, CDC42, CDC50A, CDIPT, CDK15, CDSN, CEACAM1, CEACAM6, CEACAM8, CEMIP2, CFAP100, CFI, CFL1, CHCHD3, CHI3L1, CHIT1, CHMP1B, CHMP2A, CHMP4B, CHURC1, CIB1, CKAP4, CLC, CLEC3B, CLIC1, CLIC3, CLTC, CNN2, CNP, COL1A1, COL1A2, COL5A1, COL6A1, COLGALT1, COMP, COPB2, COPG2, CORO1A, CORO1C, COTL1, CPA4, CPB2, CPNE1, CPNE2, CPNE3, CPT1A, CR1, CRISPLD2, CROCC, CS, CSTA, CSTF2T, CTDSP1, CTNNB1, CTSD, CTSG, CTSS, CXCR1, CXCR2, CYB5R3, CYBA, CYBB, CYBC1, CYBRD1, CYC1, CYCS, CYFIP2, CYP4F3, CYRIB, DARS1, DARS2, DBNL, DCD, DCTN1, DCTN2, DDAH1, DECR1, DEFA3, DES, DHCR7, DHRS1, DHRS7, DHX32, DHX57, DIAPH1, DLAT, DLD, DNAH8, DNAJC13, DNAJC5, DNASE1L1, DNM2, DNM3, DOCK11, DOCK2, DOCK8, DOK3, DOP1B, DPYSL5, DSC1, DSC2, DSC3, DSG1, DSP, DST, DSTN, DYNC1H1, DYSF, DZIP1, ECM1, EEF1A1, EEF1D, EEF1G, EEF2, EFHD2, EHD1, EHD2, EHD4, EIF4A1, EIF4A2, ELANE, ELMO1, EMB, ENO1, ENO2, ENO3, EPB41, EPB42, EPHA1, EPHX1, EPPK1, EPRS1, EPX, ERBIN, ERGIC1, ERLIN1, ERO1A, ERP29, ERP44, ESYT1, ETFA, ETFDH, ETHE1, EVI2B, EZR, F10, F11R, F12, F2, F5, FABP3, FABP5, FAM149B1, FAM53C, FBLN1, FCAR, FCER1G, FCGR1A, FCGR2A, FCGR3A, FCGR3B, FCN1, FERMT3, FFAR2, FGFR1, FGG, FGL2, FGR, FKBP1A, FLG, FLG2, FLNA, FLNB, FLNC, FLOT1, FLOT2, FMNL1, FMNL2, FMOD, FN1, FPR1, FPR2, FUZ, G6PD, GABARAP, GALNT10, GANAB, GAPDH, GAPDHS, GATD3, GBA1, GBE1, GC, GCA, GDI1, GDI2, GDPD3, GFAP, GFPT1, GGCT, GGH, GIT2, GLIPR2, GLS, GLUD1, GMFG, GNA11, GNA13, GNAI1, GNAI2, GNAI3, GNAQ, GNAS, GNB1, GNB2, GNB3, GNB4, GNG2, GNG5, GNPAT, GOLGA3, GOLGA7, GOT2, GPAT3, GPD2, GPI, GRB2, GRK6, GSDMA, GSN, GSR, GSS, GSTK1, GSTO1, GSTP1, GUSB, GYG1, GYS1, H1-5, H2AC21, H2BC11, H2BC12L, H3-7, H6PD, HADHA, HADHB, HAL, HARS1, HBB, HBD, HCK, HCLS1, HDGF, HEBP1, HERC2, HERC6, HEXA, HEXB, HFE, HGFAC, HK1, HK3, HLA-A, HLA-B, HLA-C, HLA-E, HNRNPA2B1, HP, HPR, HPRT1, HPX, HRNR, HSD17B10, HSD17B11, HSD17B12, HSD17B4, HSDL2, HSP90AA1, HSP90AB1, HSP90B1, HSPA1B, HSPA5, HSPA8, HSPA9, HSPB1, HSPD1, HSPE1, HVCN1, HYCC2, IARS2, ICAM3, IDH1, IDH2, IFITM3, IGF2R, IGFBP2, IGLL5, IL16, ILK, IMMT, IMPA2, INPP5D, INTU, IQGAP1, IQGAP2, IST1, ITGAD, ITGAL, ITGAM, ITGAX, ITGB2, ITGB5, ITIH1, ITIH2, ITIH3, ITIH4, JAK1, JUP, KNG1, KPLCE, KPNB1, KPRP, KRAS, KRT1, KRT10, KRT12, KRT13, KRT14, KRT15, KRT16, KRT17, KRT18, KRT19, KRT2, KRT20, KRT23, KRT24, KRT25, KRT27, KRT3, KRT32, KRT33A, KRT35, KRT4, KRT5, KRT6A, KRT6B, KRT7, KRT71, KRT72, KRT75, KRT77, KRT78, KRT79, KRT8, KRT80, KRT84, KRT85, KRT86, KRT9, LAMP1, LAMP2, LASP1, LBR, LCN2, LCP1, LDHA, LDHB, LGALS3, LGALS9, LILRA6, LILRB2, LILRB3, LIMS1, LITAF, LMAN1, LMAN2, LMNA, LORICRIN, LPA, LPCAT2, LPL, LRP1, LRPPRC, LRRC25, LRTM3, LSP1, LTA4H, LTB4R, LTF, LUM, LYN, LYPLA1, LYZ, M6PR, MAGT1, MAN2B1, MAP2K1, MAP2K2, MAP2K5, MAPK1, MBOAT7, MCEMP1, MDH1, MDH2, ME2, MELTF, MGAM, MGLL, MICAL1, MME, MMP25, MMP8, MMP9, MOGS, MPO, MRPS15, MSN, MSRA, MT-CO2, MTHFD1, MTMR14, MVP, MYADM, MYH11, MYH16, MYH7B, MYH9, MYL12A, MYL6, MYO1F, MYO1G, NAGK, NAMPT, NAPA, NAPRT, NBEAL2, NCCRP1, NCF1, NCF2, NCF4, NCKAP1L, NCKAP5, NCSTN, NDUFA9, NEB, NFAM1, NHERF1, NIBAN1, NIPSNAP3A, NLRC4, NLRX1, NME1, NNT, NONO, NOP2, NPEPPS, NPM1, NQO2, NSF, NUDT5, NUMB, OGN, OLFM4, OR5A2, OSBPL1A, OSTF1, P4HB, PACSIN2, PADI2, PAM16, PARK7, PCBP1, PCMT1, PDCD6, PDCD6IP, PDIA3, PDIA4, PDIA6, PDLIM7, PEBP1, PECAM1, PFKL, PFN1, PGAM1, PGD, PGK1, PGLYRP1, PGM1, PHB1, PHB2, PIK3CG, PIP4P2, PKLR, PKM, PKP1, PLBD1, PLCB2, PLD1, PLEC, PLEK, PLEKHO2, PLG, PLIN3, PLSCR1, PLXNC1, PNP, PNPLA7, POF1B, POSTN, PPARD, PPIA, PPIB, PPIE, PPP1CA, PPP2R1A, PPP3CA, PRDX1, PRDX2, PRDX5, PRDX6, PRG2, PRG3, PRKAG1, PRKAR1A, PRKCB, PRKCD, PRKCSH, PROS1, PRPF6, PRRC2A, PRSS1, PRSS2, PRSS3, PRTN3, PRX, PSMA1, PSMA3, PSMA5, PSMA6, PSMA7, PSMB1, PSMB2, PSMB3, PSMB6, PSMB9, PSMD2, PSME1, PSTPIP1, PTPN6, PTPRC, PTPRJ, PTTG1IP, PTX3, PYCARD, PYGL, PYGM, PZP, QPCT, RAB10, RAB11B, RAB11FIP1, RAB14, RAB18, RAB1A, RAB1B, RAB24, RAB27A, RAB2A, RAB2B, RAB31, RAB32, RAB33B, RAB35, RAB37, RAB39A, RAB3D, RAB43, RAB4B, RAB5A, RAB5B, RAB5C, RAB6A, RAB7A, RAB8A, RAB8B, RABGGTA, RAC1, RAC2, RALA, RALB, RALGAPA2, RAN, RAP1A, RAP1B, RAP2B, RAP2C, RASA2, RASGRP2, RBP4, RETN, RGS19, RHOA, RHOB, RHOF, RHOG, RHOT1, RIPOR2, RIT1, RNASE2, RNASE3, RNASE7, RNH1, RNPEP, ROBO2, ROCK1, RP2, RPL15, RPN1, RPN2, RPS2, RPS27A, RPS4X, RTN3, RTN4, S100A11, S100A12, S100A4, S100A6, S100A7, S100A8, S100A9, SACM1L, SBSN, SCAMP2, SCP2, SDCBP, SEC22B, SELPLG, SERPINA1, SERPINA4, SERPINB1, SERPINB10, SERPINB12, SERPINB3, SERPINB4, SERPINB6, SERPINB8, SERPINC1, SERPINF1, SFXN1, SGPL1, SH3BGRL3, SH3BP1, SHROOM3, SIGLEC5, SIPA1, SIRPA, SIRPB1, SKAP2, SLC15A4, SLC16A3, SLC25A20, SLC25A24, SLC25A5, SLC25A6, SLC2A1, SLC2A3, SLC44A2, SLC4A1, SLC75A1, SLC7A2, SLK, SNAP23, SOCS7, SOD2, SPAG9, SPEN, SPN, SPTA1, SPTAN1, SPTB, SPTBN1, SPTBN2, SQOR, SRI, SSBP1, SSR1, STAG2, STAT5A, STIP1, STK4, STOM, STOML2, STX11, STX3, STX4, STX7, STXBP2, STXBP3, SULT2B1, SUN2, SYK, SYNE1, SYNGR2, SYTL4, TADA2B, TAGLN2, TALDO1, TAPBP, TBC1D25, TCIRG1, TCP1, TF, TFAP2D, TGFBI, TGM1, THBS1, THBS4, THEMIS2, TIMP2, TIPE2, TKT, TKTL2, TLN1, TLN2, TLR2, TMC6, TMED10, TMEM63A, TMOD2, TMX1, TMX3, TOLLIP, TOR1AIP1, TP53I11, TPD52L2, TPI1, TPM1, TPM2, TPM3, TPP1, TRUB2, TSG101, TSPAN14, TSPO, TSPYL2, TTN, TTR, TUBA1B, TUBA4A, TUBB, TUBB4B, TUFM, TWF2, TXN, TXNIP, TYMP, TYROBP, UBA1, UBA52, UBAC2, UBE2L3, UBE2N, UBE2NL, UGP2, UNC13D, UQCRC1, UQCRC2, UQCRFS1, UQCRQ, URI1, USP17L15, VAMP3, VAMP8, VASP, VAT1, VAV1, VCL, VCP, VDAC1, VDAC2, VDAC3, VIM, VNN1, VNN2, VPS29, VPS35, VPS4B, VPS52, VTN, WARS1, WASF2, WDFY3, WDR1, XPO1, YWHAB, YWHAE, YWHAG, YWHAH, YWHAQ, YWHAZ, ZAP70, ZDHHC18, ZNF350, ZSWIM4, ZZZ3

Column: JEV2-15-e70363-s001.xlsx-INPUT_CORE_all-470_proteins_shared_across_SponEVs_and_CaEVs_defining_the_shared_core_proteome
Genes (462): A1BG, A2M, A2ML1, ABCB6, ACADVL, ACTB, ACTBL2, ACTC1, ACTN1, ACTN4, ACTR2, ACTR3, ADAM10, ADSS2, AFM, AFP, AHCY, AHSG, AKAP13, ALDH3B1, ALDOA, ALMS1, ALOX5AP, ANK1, ANPEP, ANXA1, ANXA11, ANXA2, ANXA3, ANXA4, ANXA5, ANXA6, ANXA7, APMAP, APOA1, APOB, APOD, APOE, APOM, ARG1, ARHGAP45, ARHGDIB, ARPC1B, ARPC2, ARPC3, ARPC4-TTLL3, ARPC5, ART4, ATAD3B, ATP1A1, ATP2A3, ATP5F1A, ATP5F1B, ATP6V1A, ATP8A1, AZGP1, AZU1, BABAM1, BCAP31, BLMH, BPI, BRCA2, BRD9, BST1, C3, C4A, C5, C5AR1, C9, CA4, CALML5, CALR, CAMP, CANX, CAP1, CAPG, CAPN1, CAPN7, CAPNS1, CAPZA1, CAPZA2, CAPZB, CASP14, CAT, CCT2, CCT3, CCT4, CCT6A, CD109, CD177, CD47, CD53, CD63, CDC42, CDC50A, CDSN, CEACAM8, CFAP100, CFI, CFL1, CHI3L1, CHIT1, CHMP1B, CHMP2A, CLEC3B, CLIC1, CLTC, CNN2, COL1A1, COL1A2, COL6A1, COMP, CORO1A, CORO1C, COTL1, CPA4, CPNE1, CPNE2, CPNE3, CR1, CROCC, CS, CSTA, CSTF2T, CTDSP1, CTSD, CTSG, CTSS, CYBA, CYBB, CYBC1, CYBRD1, CYFIP2, CYRIB, DCD, DHRS7, DNAH8, DNAJC5, DNM2, DOCK2, DPYSL5, DSC1, DSG1, DSP, DYSF, ECM1, EEF1A1, EEF1G, EEF2, EHD1, ELANE, ELMO1, ENO1, EPB41, EPX, ERP44, ETHE1, EZR, F10, F11R, F2, FABP5, FAM149B1, FBLN1, FCAR, FCER1G, FCGR2A, FCN1, FERMT3, FGR, FLG, FLG2, FLNA, FLOT1, FLOT2, FMNL1, FMOD, FN1, FPR1, FPR2, G6PD, GALNT10, GANAB, GAPDH, GBE1, GC, GCA, GDI2, GFPT1, GGCT, GLIPR2, GNA13, GNAI2, GNAI3, GNAQ, GNAS, GNB1, GNB2, GNG5, GPI, GSDMA, GSN, GSTP1, H2BC12L, H3C1, H4C1, HADHA, HADHB, HAL, HCK, HK3, HRNR, HSD17B12, HSP90AA1, HSP90AB1, HSP90B1, HSPA1B, HSPA5, HSPA8, HSPB1, HSPD1, HVCN1, ICAM3, IDH2, IGFBP2, IGLL5, INTU, IQGAP1, ITGAL, ITGAM, ITGAX, ITGB2, ITIH1, ITIH2, ITIH3, ITIH4, JUP, KPLCE, KPNB1, KPRP, KRAS, LAMP2, LBR, LCN2, LCP1, LDHA, LDHB, LGALS3, LGALS7, LGALS9, LILRB2, LITAF, LMAN2, LORICRIN, LPCAT2, LRPPRC, LRTM3, LSP1, LTA4H, LTB4R, LTF, LYN, LYZ, MAP2K1, MAP2K2, MCEMP1, MDH2, ME2, MGAM, MGLL, MICAL1, MME, MMP25, MMP9, MPO, MRPS15, MSN, MT-CO2, MYADM, MYH9, MYL12A, MYO1F, MYO1G, NAGK, NAMPT, NAPRT, NCCRP1, NCF1, NCF4, NCKAP5, NCSTN, NEB, NME1, NONO, NOP2, NPEPPS, NPM1, OLFM4, OR5A2, P4HB, PAM16, PARK7, PCBP1, PCMT1, PDCD6, PDCD6IP, PDIA3, PDLIM7, PEBP1, PFN1, PGAM1, PGD, PGK1, PGLYRP1, PHB2, PIK3CG, PKP1, PLEC, PLEKHO2, PLG, PLSCR1, PNP, PNPLA7, POSTN, PPARD, PPIA, PPIB, PPP3CA, PRDX1, PRDX2, PRDX5, PROS1, PRPF6, PRRC2A, PRSS1, PRSS2, PRSS3, PRTN3, PSMA1, PSMA3, PSMB1, PSMB6, PSMD2, PTPN6, PTPRC, PTPRJ, PTX3, PYGL, PZP, RAB10, RAB11B, RAB14, RAB27A, RAB35, RAB3D, RAB43, RAB5B, RAB7A, RAB8A, RAB8B, RABGGTA, RAC2, RALB, RAP2B, RGS19, RHOA, RHOG, RNASE2, RNASE3, RNH1, RP2, RPN1, RPN2, RPS27A, RTN3, S100A11, S100A12, S100A6, S100A7, S100A8, S100A9, SDCBP, SELPLG, SERPINA1, SERPINA4, SERPINB1, SERPINB12, SERPINC1, SERPINF1, SHROOM3, SIGLEC5, SIPA1, SLC15A4, SLC16A3, SLC2A1, SLC2A3, SLC44A2, SLC4A1, SLC75A1, SNAP23, SPEN, SPN, SPTB, SPTBN1, SPTBN2, STAG2, STAT5A, STOM, STX11, STXBP2, SUN2, SYTL4, TADA2B, TAGLN2, TALDO1, TBC1D25, TCP1, TF, TFAP2D, TGFBI, TGM1, THBS1, TIPE2, TKT, TLN1, TMOD2, TMX1, TPI1, TPM3, TSPO, TSPYL2, TTN, TTR, TUBA1B, TUBA4A, TUBB, TUBB4B, TUFM, TXN, TYROBP, UBAC2, UNC13D, UQCRC1, UQCRFS1, USP17L15, VAMP8, VASP, VAT1, VCL, VCP, VIM, VNN1, VNN2, VPS35, VPS52, VTN, WDR1, YWHAB, YWHAH, YWHAZ, ZNF350, ZSWIM4

Column: JEV2-15-e70363-s001.xlsx-INPUT_CORE_50most-50_most_abundant_CaEV_proteins_within_the_shared_core_set_across_SponEVs_and_CaEVs
Genes (48): A2M, ACTB, AFP, AHSG, AKAP13, ALMS1, ANXA1, ANXA3, ANXA6, AZU1, CAMP, CD177, CSTF2T, CTSG, CTSS, DSG1, DSP, ELANE, FAM149B1, FLNA, GAPDH, GNAI2, GSN, INTU, ITGAM, ITGB2, LRPPRC, LRTM3, LTF, LYZ, MMP9, MPO, MYH9, NEB, PRSS1, PRSS3, PYGL, S100A8, S100A9, SERPINA1, SERPINA4, SERPINC1, SHROOM3, STOM, SYTL4, TADA2B, ZNF350, ZSWIM4

Column: JEV2-15-e70363-s001.xlsx-INPUT_CaEVspecific-231_proteins_uniquely_detected_in_CaEVs
Genes (227): ACAT1, ACLY, ACOX1, ACP1, ACSL1, ACTR1A, ADD3, ADGRE3, AGL, AGTRAP, AK2, ALDH2, ALDOC, ALOX5, AMBP, AMPD3, AMY2A, AP2A1, AP2M1, APBB1IP, APOH, ARF3, ARF4, ARF5, ARHGAP25, ARHGAP4, ARHGDIA, ARHGEF1, ARHGEF6, ARL6IP5, ASAH1, ASAP1, ATP11B, ATP2B2, ATP2B4, ATP5F1D, ATP6V1B2, ATP6V1E1, BIN2, BSG, BTBD18, C19orf38, CCT8, CD55, CD93, CDA, CEACAM6, CEMIP2, CHMP4B, CKAP4, CLC, CNP, COL5A1, COPB2, COPG2, CTNNB1, CXCR1, CXCR2, CYC1, CYP4F3, DARS1, DCTN2, DECR1, DHCR7, DHX32, DLD, DOCK11, DOCK8, DSC3, DYNC1H1, EFHD2, EIF4A1, EMB, ENO3, EPPK1, ERBIN, ESYT1, ETFA, EVI2B, FAM53C, FCGR3B, FFAR2, GATD3, GBA1, GDPD3, GGH, GLUD1, GMFG, GNB4, GNG2, GOLGA3, GOLGA7, GRB2, GRK6, GSR, GSS, GSTO1, GUSB, H2AC21, H2BC11, HCLS1, HDGF, HEBP1, HK1, HSD17B10, HSD17B11, HSDL2, HSPE1, IFITM3, IL16, IMPA2, INPP5D, IQGAP2, IST1, KNG1, LAMP1, LMAN1, LMNA, LRRC25, LUM, M6PR, MAN2B1, MAPK1, MDH1, MMP8, MSRA, MTHFD1, MVP, MYL6, NBEAL2, NCF2, NCKAP1L, NHERF1, NSF, OGN, PACSIN2, PADI2, PDIA6, PECAM1, PGM1, PHB1, PKM, PLBD1, PLD1, PLIN3, PLXNC1, POF1B, PPP1CA, PPP2R1A, PRDX6, PRG2, PRG3, PRKCB, PRKCD, PSMA5, PSMA7, PSMB2, PSMB3, PSME1, PSTPIP1, PTTG1IP, PYCARD, QPCT, RAB18, RAB2A, RAB2B, RAB31, RAB32, RAB33B, RAB5C, RALA, RAP1A, RAP1B, RAP2C, RASGRP2, RBP4, RIPOR2, RNPEP, RPS4X, RTN4, S100A4, SACM1L, SBSN, SCAMP2, SERPINB3, SERPINB6, SH3BGRL3, SLC25A24, SPTA1, SPTAN1, SQOR, SSR1, STX3, STX4, STXBP3, SYK, SYNE1, SYNGR2, TCIRG1, THEMIS2, TKTL2, TLR2, TMEM63A, TOLLIP, TOR1AIP1, TPD52L2, TPM1, TPM2, TPP1, TRUB2, TSG101, TSPAN14, TYMP, UBA1, UGP2, UQCRC2, VAMP3, VAV1, VDAC2, VPS4B, WARS1, WASF2, XPO1, YWHAE, YWHAG, YWHAQ, ZZZ3
